Paper: PMC4194081
Gene lists read by software from the paper's tables and supplementary files (Rummagene). Names were converted to human gene symbols, whatever the organism studied; row order is not kept.

Column: 1472-6815-14-9-S3.pdf-0-Unnamed_1
Caption: for the qPCR quantification. Primers for amplifying selected genes and reference genes (Additional file **3**)  Additional file 3: Table S4Primers used in real-time qPCR validation detection of CNVs  Click here for file
Genes (7): CATSPER1, COL11A2, DIAPH1, MYO15A, MYO3A, OTOA, STRC

Column: 1472-6815-14-9.pdf-2-Gene_name
Genes (8): COCH, DSPP, ESRRB, GJB2, MYO6, SLC26A4, SOX2, WFS1

Column: 1472-6815-14-9-S1.pdf-0-ESPN
Caption: The majority of human hearing loss cases (~70%), however, are attributed to genetic factors [**1**]  Additional file 1: Table S1Gene names, genomic coordinates of exons and sequential numbers of deafness genes  Click here for file
Genes (7): BSND, ESPN, GJB3, GJB4, KCNJ10, KCNQ4, OTOF

Column: 1472-6815-14-9-S1.pdf-1-ATP6V1B1
Genes (5): ATP6V1B1, BCS1L, ERCC3, PAX3, PJVK
